Paper: PMC6490878
Gene lists read by software from the paper's tables and supplementary files (Rummagene). Names were converted to human gene symbols, whatever the organism studied; row order is not kept.

Column: pbio.3000228.s019.xlsx-S9_Table_Cell_cycle_genes-References; pbio.3000228.s019.xlsx-S9_Table_Cell_cycle_genes-Unnamed_1
Caption: calculated using RNA-Seq data of CTL and JL cells presented in S3A Fig. See **S9 Table**  Fold-change analysis of gene expression of cell cycle genes based on time course RNA-Seq data of control and jet lag cells.RNA-Seq, RNA sequencing.(XLSX)  Click here for additional data file
Genes (65): BIRC5, BRCA1, BRCA2, BUB1, BUB1B, CCNA1, CCNA2, CCNB1, CCNB2, CCND1, CCND2, CCND3, CCNE1, CCNE2, CCNF, CCNG2, CDC20, CDC25A, CDC25B, CDC25C, CDC6, CDK1, CDK10, CDK2, CDK3, CDK4, CDK6, CDKN1A, CDKN2C, CDKN2D, CDT1, CENPA, CENPF, CHAF1A, CKS1B, DHFR, E2F1, E2F2, E2F3, E2F5, GMNN, H1-5, H2AC25, HSPA1A, HSPA1B, HSPA1L, MCM2, MCM6, MSH2, NASP, NPAT, NR2F1, NR2F6, NR4A1, ORC2, PCNA, PLK1, RRM1, RRM2, SLBP, SMAD6, SRC, TOP2A, TYMS, WEE1

Column: pbio.3000228.s025.xlsx-S15_Table_CylinD1_regulators-References
Caption: elements in the cyclin D1 promoter, as indicated by the corresponding color codes (See **S15 Table**)  Fold-change analysis of gene expression of transcriptional regulators of cyclin D1 promoter elements based on time course RNA-Seq data of control and jet lag cells.RNA-Seq, RNA sequencing.(XLSX)  Click here for additional data file
Genes (40): ATF2, ATF3, BANP, BCL3, CREB1, CTNND1, E2F1, EGR1, ETS2, FOS, FOSL1, FOSL2, FOXO6, GEMIN2, JARID2, JUN, JUND, LEF1, MYC, MYCN, NEGR1, NFKB1, NFKB2, NGF, NOTCH1, NOTCH2, NOTCH3, NTS, PDK2, PDK3, RBPJL, SLC22A1, SP1, SP3, STAT3, STAT5A, TCF4, TGFB1, TJP2, YY1

Column: pbio.3000228.s025.xlsx-S15_Table_CylinD1_regulators-Unnamed_1
Genes (40): ATF2, ATF3, BANP, BCL3, CREB1, CTNND1, E2F1, EGR1, ETS2, FOS, FOSL1, FOSL2, GEMIN2, JARID2, JUN, JUND, LEF1, MYC, MYCN, NEGR1, NFKB1, NFKB2, NGF, NOTCH1, NOTCH2, NOTCH3, NTS, RBPJL, REL, RELA, RELB, SLC22A1, SP1, SP3, STAT3, STAT5A, TCF4, TGFB1, TJP2, YY1

Column: pbio.3000228.s014.xlsx-S4_Table_Tumor_pro_sup-References; pbio.3000228.s014.xlsx-S4_Table_Tumor_pro_sup-Unnamed_1
Caption: The asterisk indicates statistically significant differences (p < 0.05). Underlying data are provided in **S4 Table**  Fold-change analysis of gene expression of oncogenes and tumor suppressor genes based on time course RNA-Seq data of control and jet lag cells.RNA-Seq, RNA sequencing.(XLSX)  Click here for additional data file
Genes (94): ABL1, ABL2, AKT1, AKT2, ATF1, BCL11A, BCL11B, BCL2, BCL3, BCL6, BCR, BDKRB1, BRAF, BRD2, CARD11, CBLB, CBLC, CCL5, CCND1, CCND2, CCND3, CDX2, CEP43, CTNNB1, DDB2, DDIT3, DDX6, DEK, EGFR, ELK4, ERBB2, ETV4, ETV6, EWSR1, FEV, FGFR2, FUS, GOLGA5, GOPC, HMGA1, HMGA2, IRF4, JUN, JUND, KIT, KLF6, KMT2A, KRAS, LCK, LMO2, MAF, MAFA, MAFB, MAML2, MDM2, MET, MITF, MPL, MYB, MYBL2, MYC, MYCL, MYCN, NCOA4, NFKB2, NKAIN2, NPM2, NRAS, NTRK1, NUP214, OLIG2, PAX8, PDGFB, PIK3CA, PIM1, PLAAT5, PLAG1, PPARG, PTPN11, RAF1, REL, RET, ROS1, RUNX1, SMO, SS18, TAL1, TAL2, TCL1A, TET2, TFG, TLX1, TLX3, USP6

Column: pbio.3000228.s014.xlsx-S4_Table_Tumor_pro_sup-Unnamed_6
Genes (65): ANXA1, APC, ARHGEF12, ATM, BCL11B, BLM, BMPR1A, BRCA1, BRCA2, CARS1, CBFA2T3, CD36, CDH1, CDH11, CDK6, CDKN2C, CEBPA, CHEK2, CREB1, CREBBP, CYLD, DDX5, EXT1, EXT2, FBXW7, FH, FLT3, FOXP1, GPC3, IDH1, IL2, JAK2, MAP2K4, MDM4, MEN1, MLH1, MSH2, NF1, NF2, NOTCH1, NPM1, NR3C1, NR4A3, NUP98, PALB2, PML, PTEN, RB1, RUNX1, SDHB, SMARCA4, SMARCB1, SOCS1, STK11, SUFU, SUZ12, SYK, TCF3, TNFAIP3, TP53, TSC1, TSC2, VHL, WRN, WT1

Column: pbio.3000228.s014.xlsx-S4_Table_Tumor_pro_sup-Unnamed_7
Genes (66): ANXA1, APC, ARHGEF12, ATM, BCL11B, BLM, BMPR1A, BRCA1, BRCA2, CARS1, CBFA2T3, CD36, CDH1, CDH11, CDK6, CDKN2C, CEBPA, CHEK2, CREB1, CREBBP, CYLD, DDX5, EXT1, EXT2, FBXW7, FH, FLT3, FOXP1, GPC3, IDH1, IL2, JAK2, MAP2K4, MDM4, MEN1, MLH1, MSH2, NF1, NF2, NOTCH1, NPM1, NR3C1, NR4A3, NUP98, PALB2, PML, PTEN, RB1, RUNX1, SDHB, SDHD, SMARCA4, SMARCB1, SOCS1, STK11, SUFU, SUZ12, SYK, TCF3, TNFAIP3, TP53, TSC1, TSC2, VHL, WRN, WT1

Column: pbio.3000228.s016.xlsx-S6_Table_EGF-EGFR-References; pbio.3000228.s016.xlsx-S6_Table_EGF-EGFR-Unnamed_1
Caption: pathways. Fold-change values calculated using RNA-sequence data from CTL and JL cells (See S5, **S6**)  Fold-change analysis of gene expression of EGF-EGFR genes based on time course RNA-Seq data of control and jet lag cells.EGF-EGFR, epidermal growth factor-epidermal growth factor receptor; RNA-Seq, RNA sequencing.(XLSX)  Click here for additional data file
Genes (13): AREG, BTC, EGF, EGFR, EPGN, ERBB2, ERBB3, EREG, HBEGF, NRG2, NRG3, NRG4, TGFA

Column: pbio.3000228.s013.xlsx-Top_8_genes_sorted_by_logFC-id; pbio.3000228.s013.xlsx-Top_8_genes_sorted_by_logFC-geneSymbol
Caption: fold-change differences between all JL samples and all CTL cells (see S1, S2 and **S3**)  Top eight genes from limma-voom DE analysis of all control samples versus jet-lag samples.DE, differential expression.(XLSX)  Click here for additional data file
Genes (7): ADRA2C, DHX58, EXOC3L2, JAG2, MNMIP1, PCSK1N, TMEM132C

Column: pbio.3000228.s024.xlsx-S14_Table_GPCR-References
Caption: known to regulate cyclin D1 expression (S8B–S8F Fig, and S10, S11, S12, S13 and **S14**)  Fold-change analysis of gene expression of GPCR genes based on time course RNA-Seq data of control and jet lag cells.GPCR, G protein-coupled receptor; RNA-Seq, RNA sequencing.(XLSX)  Click here for additional data file
Genes (74): ACKR1, ACKR4, ADRA1A, ADRA1B, ADRA2B, ADRA2C, ADRB1, ADRB2, AGT, AGTR1, APLNR, AVPR1B, AVPR2, BDKRB1, BDKRB2, CCKAR, CCKBR, CCR1, CCR10, CCR4, CCR7, CHRM4, CMKLR2, CNR1, CNR2, CXCL12, CXCR3, CXCR4, DRD1, DRD2, DRD3, DRD4, DRD5, EDNRA, F2RL1, FZD7, GPBAR1, GPER1, GPR161, GPR20, GPR65, GPR82, LPAR2, LPAR4, LPAR5, LTB4R, LTB4R2, MC2R, MC4R, MC5R, MCHR1, MRGPRF, MTNR1A, MTNR1B, NMBR, NMUR2, NPFFR1, NPFFR2, OPRD1, OPRL1, OXTR, P2RY4, PTAFR, PTGER1, PTGER3, PTGIR, S1PR1, S1PR3, S1PR4, SMO, TAAR1, TACR1, TBR1, TBXA2R

Column: pbio.3000228.s024.xlsx-S14_Table_GPCR-Unnamed_1
Genes (75): ACKR1, ACKR4, ADRA1A, ADRA1B, ADRA2B, ADRA2C, ADRB1, ADRB2, AGT, AGTR1, APLNR, AVPR1B, AVPR2, BDKRB1, BDKRB2, CCKAR, CCKBR, CCR1, CCR10, CCR4, CCR7, CHRM4, CMKLR2, CNR1, CNR2, CXCL12, CXCR3, CXCR4, DRD1, DRD2, DRD3, DRD4, DRD5, EDNRA, F2RL1, FZD7, GPBAR1, GPER1, GPR161, GPR20, GPR65, GPR82, LPAR2, LPAR4, LPAR5, LTB4R, LTB4R2, MC2R, MC4R, MC5R, MCHR1, MRGPRF, MTNR1A, MTNR1B, NMBR, NMUR2, NPBWR1, NPFFR1, NPFFR2, OPRD1, OPRL1, OXTR, P2RY4, PTAFR, PTGER1, PTGER3, PTGIR, S1PR1, S1PR3, S1PR4, SMO, TAAR1, TACR1, TBR1, TBXA2R

Column: pbio.3000228.s017.xlsx-S7_Table_FGF-FGFR-References; pbio.3000228.s017.xlsx-S7_Table_FGF-FGFR-Unnamed_1
Caption: Fold-change values calculated using RNA-sequence data from CTL and JL cells (See S5, S6, **S7**)  Fold-change analysis of gene expression FGF-FGFR genes based on time course RNA-Seq data of control and jet lag cells.FGF-FGFR, fibroblast growth factor-fibroblast growth factor receptor; RNA-Seq, RNA sequencing.(XLSX)  Click here for additional data file
Genes (11): FGF1, FGF19, FGF2, FGF21, FGF3, FGF4, FGFR1, FGFR2, FGFR3, FGFR4, FGFRL1

Column: pbio.3000228.s015.xlsx-S5_Table_RAS-References; pbio.3000228.s015.xlsx-S5_Table_RAS-Unnamed_1
Caption: signaling pathways. Fold-change values calculated using RNA-sequence data from CTL and JL cells (See **S5**)  Fold-change analysis of gene expression of RAS genes based on time course RNA-Seq data of control and jet lag cells.RAS, retinoic acid syndrome; RNA-Seq, RNA sequencing.(XLSX)  Click here for additional data file
Genes (33): DIRAS1, DIRAS2, DIRAS3, ERAS, GEM, HRAS, KRAS, MRAS, NKIRAS1, NKIRAS2, NRAS, RAB35, RALA, RALBP1, RAP1A, RAP1B, RAP2A, RAP2B, RAP2C, RASD1, RASD2, RASL10A, RASL10B, RASL11A, RASL11B, RASL12, REM1, REM2, RERG, RERGL, RRAD, RRAS, RRAS2

Column: pbio.3000228.s023.xlsx-S13_Table_Hippo-References
Caption: signaling pathways known to regulate cyclin D1 expression (S8B–S8F Fig, and S10, S11, S12, **S13**)  Fold-change analysis of gene expression of HIPPO pathway genes based on time course RNA-Seq data of control and jet lag cells.HIPPO, hippo signaling pathway; RNA-Seq, RNA sequencing.(XLSX)  Click here for additional data file
Genes (27): ABL1, AMOTL2, AREG, BIRC5, CCN1, CCN2, CDT1, GLI2, JAG2, LATS1, LATS2, MCM6, MOB1A, MOB1B, MST1, MYC, NOTCH1, NOTCH2, NOTCH3, NPHP4, PPP1CA, SAV1, TAFAZZIN, TEAD2, TEAD4, TJP1, YAP1

Column: pbio.3000228.s023.xlsx-S13_Table_Hippo-Unnamed_1
Genes (26): ABL1, AMOTL2, AREG, BIRC5, CCN1, CCN2, CDT1, GLI2, JAG2, LATS1, LATS2, MCM6, MOB1A, MOB1B, MST1, MYC, NOTCH1, NOTCH2, NOTCH3, NPHP4, PPP1CA, SAV1, TEAD2, TEAD4, TJP1, YAP1

Column: pbio.3000228.s021.xlsx-S11_Table_ERK-MAP-References; pbio.3000228.s021.xlsx-S11_Table_ERK-MAP-Unnamed_1
Caption: respect to signaling pathways known to regulate cyclin D1 expression (S8B–S8F Fig, and S10, **S11**)  Fold-change analysis of gene expression of ERK/MAP kinase pathway genes based on time course RNA-Seq data of control and jet lag cells.ERK/MAP, extracellular signal-regulated kinase-mitogen activated protein kinase; RNA-Seq, RNA sequencing.(XLSX)  Click here for additional data file
Genes (71): ARAF, ARRB2, BMP2, BMP8B, BRAF, CAD, DUSP22, EGR1, ELK1, FOS, FOSB, FOSL1, FOSL2, FRS2, GRB2, HIPK2, IL17RD, JUN, JUNB, JUND, KSR1, MAP2K1, MAP2K2, MAP2K3, MAP2K4, MAP2K5, MAP2K6, MAP2K7, MAP3K10, MAP3K11, MAP3K12, MAP3K13, MAP3K15, MAP3K2, MAP3K4, MAP3K6, MAP3K7, MAP4K2, MAPK1, MAPK10, MAPK11, MAPK13, MAPK14, MAPK15, MAPK3, MAPK6, MAPK7, MAPK8, MAPK8IP1, MAPK8IP2, MAPK8IP3, MAPK9, MAPKBP1, NEGR1, NOS3, PDGFA, PDGFB, PDGFRB, RAF1, RPS6, SMAD1, SOS1, SOS2, SPRED1, SPRED3, SPRY1, SRC, TGFB2, TGFB3, TGFBR1, TOB1

Column: pbio.3000228.s011.xlsx-S1_Table_CTL_meta2d_analysis-CycID; pbio.3000228.s011.xlsx-S1_Table_CTL_meta2d_analysis-geneSymbol; pbio.3000228.s012.xlsx-S2_Table_JL_meta2d_analysis-CycID; pbio.3000228.s012.xlsx-S2_Table_JL_meta2d_analysis-geneSymbol
Caption: z-scores from normalized RNA-seq read counts within each row. Underlying data are provided in **S1**  Top cyclers from meta2d analysis of control samples.(XLSX)  Click here for additional data file
Genes (44): ACO2, ANKS3, ARPC4, CS, CXXC5, EIF4G1, ELK1, EPB41L1, ERRFI1, HDAC7, HSF2, IMP3, ITPR2, KLF10, MEX3B, MOV10, NIN, NME7, OXLD1, PDIA3, POLR1A, PRKCSH, PRPF18, RAB35, RHPN1, RTN4, SAMD9L, SF3B2, SLC20A1, SMCR8, SPATA20, SRSF4, SUN2, TENM2, TFDP1, TRAPPC14, TTPAL, UNC13D, WSB2, YBX3, ZHX3, ZNF268, ZNF480, ZNF567

Column: pbio.3000228.s018.xlsx-S8_Table_VEGF-VEGFR-References; pbio.3000228.s018.xlsx-S8_Table_VEGF-VEGFR-Unnamed_1
Caption: calculated using RNA-sequence data from CTL and JL cells (See S5, S6, S7 and **S8**)  Fold-change analysis of gene expression of VEGF-VEGFR genes based on time course RNA-Seq data of control and jet lag cells.RNA-Seq, RNA sequencing; VEGF-VEGFR, vascular endothelial growth factor-vascular endothelial growth factor receptor.(XLSX)  Click here for additional data file
Genes (8): FLT1, FLT4, KDR, VEGFA, VEGFB, VEGFC, VEGFD, VGF

Column: pbio.3000228.s020.xlsx-S10_Table_Wnt-References; pbio.3000228.s020.xlsx-S10_Table_Wnt-Unnamed_1
Caption: with respect to signaling pathways known to regulate cyclin D1 expression (S8B–S8F Fig, and **S10**)  Fold-change analysis of gene expression of Wnt pathway genes based on time-course RNA-Seq data of control and jet lag cells.RNA-Seq, RNA sequencing; Wnt, wingless/integrated.(XLSX)  Click here for additional data file
Genes (72): APCDD1L, AXIN2, BTRC, CAPRIN2, CCND1, CCNY, CDH1, CDK14, CELSR2, CSNK1A1, CSNK1D, CSNK1E, CSNK1G2, CSNK2A2, CTNNB1, CTNND1, CUL3, CYLD, DAB2, DKK3, DVL2, DVL3, FRZB, FZD1, FZD3, FZD4, FZD6, FZD7, GLI1, GLI2, GRK5, GSK3A, GSK3B, INVS, LEF1, LGR4, LGR6, LRP4, LRP5, MARK2, MED12, MYC, MYCN, NLK, PPM1A, PRICKLE1, ROR2, RYK, SFRP2, SFRP4, SFRP5, SMAD3, SNAI1, TCF4, TSC2, VANGL2, WNT10A, WNT10B, WNT11, WNT16, WNT2, WNT2B, WNT3A, WNT4, WNT5A, WNT5B, WNT6, WNT7A, WNT7B, WNT9A, WWOX, ZEB2

Column: pbio.3000228.s022.xlsx-S12_Table_PI3K-AKT-References; pbio.3000228.s022.xlsx-S12_Table_PI3K-AKT-Unnamed_1
Caption: to signaling pathways known to regulate cyclin D1 expression (S8B–S8F Fig, and S10, S11, **S12**)  Fold-change analysis of gene expression of PI3K-AKT pathway genes based on time course RNA-Seq data of control and jet lag cells.PI3K-AKT, phosphatidylinositol 3-kinase/alpha serine/threonine-protein kinase; RNA-Seq, RNA sequencing.(XLSX)  Click here for additional data file
Genes (33): AKT1, AKT2, CHUK, FOXO6, GSK3B, IGF1R, IKBKB, IKBKE, IKBKG, IRS1, MNX1, NFKB1, NFKB2, NFKBIA, NFKBIB, PDK1, PDK2, PDK3, PIK3C2A, PIK3C2B, PIK3C3, PIK3CA, PIK3CD, PIK3CG, PIK3R1, PIK3R3, PIK3R4, PIK3R5, PIK3R6, PTEN, REL, RELA, RELB
